Paper: PMC5424241
Source: Rummagene, which extracts columns of genes from supplementary tables. Genes are given as human symbols even where the study used another organism, and not in the table's order.

Column: e00027-17.nxml--Gene_name
Caption: interaction were from 6 dpi, and nearly half of all genes were uncharacterized proteins (**Table 2**)  Genes whose expression levels were significantly affected by challenge and lineDMBT1IGJGABRA1STX3ENPP3DOK7TEKT3TNFRSF13BHEPACAM2CTNND2MZB1MEGF11SULT1CNYXHDC
Genes (15): MZB1 DOK7 SULT1C4 TEKT3 HEPACAM2 MEGF11 GABRA1 DMBT1 NYX ENPP3 TNFRSF13B JCHAIN CTNND2 HDC STX3
